Paper: PMC4222814
Gene lists read by software from the paper's tables and supplementary files (Rummagene). Names were converted to human gene symbols, whatever the organism studied; row order is not kept.

Column: NIHMS59083-supplement-1.docx-0-Gene; NIHMS59083-supplement-3.docx-0-Gene
Caption: to these SNPs, we found also 37 SNPs with a nominal P value <1×10−4 (**Table 1S**)
Genes (10): AMPH, NRXN3, LPIN2, GALNT17, DAB1, BAG6, NDRG1, IL17REL, ZDHHC2, PPP1R12A

Column: NIHMS59083-supplement-1.docx-0-Left_Gene; NIHMS59083-supplement-3.docx-0-Left_Gene
Caption: to these SNPs, we found also 37 SNPs with a nominal P value <1×10−4 (**Table 1S**)
Genes (12): CNTNAP5, C8B, LMO7, PRRC2A, HNF4G, ZPLD1, TRG, EMILIN2, CCN4, PIM3, PPP1R12A, KPNA3
